Source: Rummagene, which extracts columns of genes from supplementary tables. Genes are given as human symbols even where the study used another organism, and not in the table's order.

Genes (32): ACADSB ACYP1 AGA BDH2 CHST3 CHURC1 CMYA5 GUCY1B1 GUCY2F HNMT KHK LIPA LIPG MTTP NFYB NRL OGDH PDE8A PDSS1 PGAM2 PIGK PIK3CD POLR3G PSIP1 PTGS1 RFT1 RPS6KB1 SPHK1 STARD10 TCF20 TTC5 UCK1
Column: 12864_2016_3151_MOESM6_ESM.xls-Sheet1-gene

Paper: PMC5098276
